Paper: PMC8843894
Gene lists read by software from the paper's tables and supplementary files (Rummagene). Names were converted to human gene symbols, whatever the organism studied; row order is not kept.

Column: main.nxml--Genetic_Locus
Caption: vascular endothelial migration, vascular tone, blood pressure and smooth muscle hyperplasia.6, 7, 8, 9 (**Table 1**)  Common genetic variants associated with CAD at genome-wide significancePCSK9LDL-RAPOBAPOESORT1ABCG5-ABCG8ABOLPALPLAPOA5ANGPTL4APOC3TRIB1CYP17A1-NT5C2SH2B3FURINZC3HC1ARHGAP42NOS3GUCY1A19p21.3ADAMTS7C6orf105C6orf10-BTNL2TTC32-WDR35ATP2B1PHACTR1EDN1
Genes (22): ABO, ADAMTS7, ADTRP, ANGPTL4, APOA5, APOB, APOC3, APOE, ARHGAP42, ATP2B1, EDN1, FURIN, GUCY1A1, LPA, LPL, NOS3, PCSK9, PHACTR1, SH2B3, SORT1, TRIB1, ZC3HC1
